Paper: PMC11200112
Source: Rummagene, which extracts columns of genes from supplementary tables. Genes are given as human symbols even where the study used another organism, and not in the table's order.

Column: fonc-14-1430684.nxml-Table_1-Chromosome
Genes (17): CUX1, PARD3, CRIM1, TRERF1, KHDC4, CCND1, EPSTI1, PDIA4, UHRF1, PKD2, SPECC1, CAMSAP1, ZNF714, MYLK, RMND5A, SEPTIN9, CORO1C

Column: fonc-14-1430684.nxml-Table_1-Gene_symbol
Genes (5): NOTCH1, GDI2, GNG7, ZNF609, FAT1
